Gene lists read by software from the paper's tables and supplementary files (Rummagene). Names were converted to human gene symbols, whatever the organism studied; row order is not kept.

Genes (74): INHBA, VEGFC, PFN2, ITGB3, WNT5A, LUM, MATN2, NTM, PDGFRB, THY1, TGM2, PCOLCE, RGS4, MEST, FBLN2, PMEPA1, ID2, THBS2, LAMA2, COL5A3, PRRX1, SNAI2, ECM1, FBLN5, MMP2, COL1A1, CXCL1, THBS1, LOXL1, ITGA2, VEGFA, CXCL6, COL12A1, GREM1, ABI3BP, JUN, PCOLCE2, PVR, SCG2, COL5A2, LAMA1, PLOD2, COL7A1, COL1A2, FBLN1, GLIPR1, COL11A1, POSTN, AREG, TIMP1, DKK1, OXTR, COL3A1, EMP3, LAMA3, GAS1, TNC, SLIT2, LRP1, IL32, IGFBP3, TIMP3, MMP1, TPM2, COL8A2, MSX1, FZD8, COL6A3, CAPG, PTX3, COL6A2, PMP22, IGFBP2, ACTA2
Column: mbo001183671st1.docx-0-LEC_1

Genes (43): COL3A1, IRS1, GAS1, SNAI2, RGS4, MGLL, MAGI2, F3, LYN, PMP22, BMPR1A, RTN4RL1, HAS2, COL1A1, LPAR1, THY1, FZD2, SYNJ2, SDC2, ERBB2, MGMT, EFEMP1, PRKAR2B, VLDLR, ITGB3, PLCB4, IGFBP5, COL11A1, GCNT1, KALRN, NFIB, ARHGEF9, SLC67A1, PIK3CD, AFAP1L2, KCNMA1, COL5A2, PDGFRB, CELF2, SULF2, GRK5, FBLN5, COL1A2
Column: mbo001183671st1.docx-1-UV_RESPONSE_DN_1; mbo001183671st1.docx-1-UV_RESPONSE_DN_2

Genes (15): PKP1, RSAD2, BST2, IFITM1, SELP, TNFSF15, IFIT1, LIF, MX1, CMPK2, MX2, IL1B, TENT5C, IFI44L, IRF8
Column: mbo001183671st1.docx-2-BEC_1

Genes (34): LAMA2, FABP3, CTF1, DENND2B, DMD, SPEG, BIN1, MRAS, PPP1R3C, GPX3, STC2, HSPB8, DES, PKIA, COL3A1, DAPK2, ITGA7, COX7A1, BDKRB2, COL6A3, HSPB2, CLU, CDH13, IGFBP3, APOD, TPM2, SOD3, COL6A2, FST, SORBS1, CKB, NOTCH1, COL1A1, VIPR1
Column: mbo001183671st1.docx-3-MYOGENESIS_1

Paper: PMC5770555
